Paper: PMC11228953
Source: Rummagene, which extracts columns of genes from supplementary tables. Genes are given as human symbols even where the study used another organism, and not in the table's order.

Column: main.nxml-Table_1-Gene_name; main.nxml-Table_5-Gene_name_abbreviation
Genes (20): AKT3, CASP3, CASP7, CASP8, CDKN1B, HDAC2, ITGA6, LIMK2, MAPK14, NOTCH2, PIK3CA, PKM, PLCG1, PPP1CA, PRKCI, PTPN11, RAC1, SMAD4, VAV1, YAP1
